Source: Rummagene, which extracts columns of genes from supplementary tables. Genes are given as human symbols even where the study used another organism, and not in the table's order.

Genes (5): SIRT1, PPARGC1A, GAPDH, PRKAA1, SIRT3
Column: nutrients-13-04391.nxml--Gene_Abbreviation
Caption: ready stock from Life Technologies (Carlsbad, USA) (primers 18 mM and probes 5 mM) (**Table 3**)  Taqman Assays on Demand information (Applied Biosystems)PPARGC1PRKAA1PPARδSIRT1SIRT3GAPDH

Paper: PMC8706924
